Paper: PMC7272017
Gene lists read by software from the paper's tables and supplementary files (Rummagene). Names were converted to human gene symbols, whatever the organism studied; row order is not kept.

Column: pone.0233880.s003.docx-0-Gene
Caption: The sequences of the primers used for the real-time PCR analysis are provided in **S3 Table**  (DOCX)  Click here for additional data file
Genes (9): NANOG, SOX2, GAPDH, SUV39H2, DNMT1, DNMT3B, SUV39H1, DNMT3A, POU5F1
